Paper: PMC11771562
Gene lists read by software from the paper's tables and supplementary files (Rummagene). Names were converted to human gene symbols, whatever the organism studied; row order is not kept.

Column: JMV-97-e70170-s001.docx-0-Markers
Genes (10): CD4 CD19 KLRK1 NCAM1 KLRC2 B3GAT1 LAMP1 CD14 NCR3 HAVCR2
